Paper: PMC3774915
Source: Rummagene, which extracts columns of genes from supplementary tables. Genes are given as human symbols even where the study used another organism, and not in the table's order.

Column: 13539_2013_Article_102.nxml--Unnamed_0
Caption: The serum cytokine profile (Table **1**)  Cytokine profile was measured by CBA in three experimental times: 25, 35, and 45 days after induction of arthritis. Results are depicted as means ± SEMIL-625 days35 days45 daysIL-2IL-10INFTNF
Genes (5): CBLIF, IL10, IL2, IL6, TNF
